Paper: PMC10632371
Source: Rummagene, which extracts columns of genes from supplementary tables. Genes are given as human symbols even where the study used another organism, and not in the table's order.

Column: 41467_2023_42861_MOESM5_ESM.xlsx-Mito_ribosomes-Unnamed_1
Caption: A total of 229, 6**1**  Supplementary Data 1
Genes (73): MRPL55, MRPL46, MRPL30, MRPL38, MRPL2, MRPL36, MRPL4, MRPL48, MRPS9, MRPL22, MRPL24, MRPS18B, MRPS22, MRPS28, MRPL13, MRPL54, MRPS14, MRPL9, MRPL16, MRPL42, MRPL57, MRPL18, MRPS12, MRPL3, MRPS25, MRPL10, MRPL17, MRPL34, MRPS27, MRPL19, MRPL27, MRPS17, MRPL11, MRPS23, MRPL35, MRPL33, MRPS35, MRPL47, MRPL39, MRPL20, MRPS21, MRPL14, MRPS18A, MRPS6, MRPL44, MRPL40, MRPS26, MRPS2, MRPL23, MRPS34, MRPL49, MRPL21, MRPL50, MRPS7, MRPS24, MRPL15, MRPL53, MRPL32, MRPS5, MRPS16, MRPS33, MRPS30, MRPS15, MRPL58, MRPL41, MRPS10, MRPS11, MRPL45, MRPL37, MRPS31, MRPS18C, MRPL43, MRPL51

Column: 41467_2023_42861_MOESM5_ESM.xlsx-Mito_RC_I-V-Unnamed_2
Caption: A total of 229, 6**1**  Supplementary Data 1
Genes (81): NDUFA3, NDUFA9, UQCRC1, NDUFS7, COX6B1, NDUFA5, SDHC, COX5B, MT-CO2, MT-ND3, MT-ND4L, ATP5F1C, UQCRC2, NDUFB2, MT-ATP6, NDUFS6, SDHA, NDUFC2, NDUFB1, NDUFB7, ATP5F1A, COX7C, NDUFA1, COXFA4, NDUFS2, COX8A, ATP5PF, COX5A, NDUFV1, UQCRB, UQCRQ, UQCR11, NDUFC1, NDUFS1, NDUFS4, MT-ND5, MT-CO3, MT-CO1, COX4I1, CYC1, MT-CYB, NDUFS8, MT-ND1, NDUFB9, COX6A1, NDUFB10, ATP5F1E, NDUFB4, NDUFV3, COX7A2, ATP5PD, COX6C, MT-ND4, NDUFS3, ATP5PB, NDUFB5, UQCRFS1, NDUFV2, NDUFA10, NDUFA11, SDHD, NDUFA6, NDUFA13, MT-ND2, ATP5F1B, MT-ND6, NDUFB6, UQCRH, NDUFA7, UQCR10, SDHB, NDUFS5, NDUFAB1, COX7B, NDUFB3, NDUFB11, ATP5F1D, NDUFA2, ATP5MC1, NDUFB8, NDUFA8

Column: 41467_2023_42861_MOESM7_ESM.xlsx-Prox-SILAC_overlap-Unnamed_2
Caption: performed duplicated ER prox-SILAC experiments for both thapsigargin-treated (2 h) and control samples, identifying **3**  Supplementary Data 3
Genes (263): ITGB1, ERGIC3, HSPA5, GPX8, FSTL1, HSPA6, MYDGF, JAGN1, POGLUT1, NUP210, RCN3, SEC63, LRPAP1, COL25A1, PCOLCE, EDIL3, EMC1, PDIA6, MAGT1, ERLIN2, PCCA, RPN2, UGGT1, P4HA1, CACNA2D1, SIGMAR1, SPCS3, ALDOA, TMX1, IKBIP, GANAB, SLC39A7, KRT1, HSP90AB1, SIL1, PIGK, SLC67A1, FKBP10, NCSTN, TMED3, CCDC47, PRKCSH, ECE1, GLB1, SLC3A2, MAMDC2, MESD, HSP90B1, LMNA, LUM, GALNT7, ADPGK, NOMO1, COL12A1, EEF2, HEXA, FOLR1, ALDH3A2, IGSF10, STT3B, P3H4, B3GLCT, FBN2, OS9, PXDN, L1CAM, DDOST, DNAJB12, SUN2, ZMPSTE24, THBS1, POGLUT2, IGF2R, MOGS, LY6K, COL4A1, COL4A2, PIGT, VCP, KRT2, CFH, CANX, ATP6AP1, SEC61A1, ITGAV, SERPINH1, MANF, PSAP, ATP1B1, FBN1, LMAN2, PRSS21, ERP29, CCDC134, COL5A1, PDIA5, LAMA5, BMP1, TXNDC5, FKBP9, FDFT1, FLNA, PVR, COLGALT1, TOR1B, TOR1A, PLOD1, NENF, UTS2, LOX, TMED9, HEXB, MYH9, HLA-C, ITGB4, TMED10, LOXL2, ITGA3, EFEMP1, GGCX, GLG1, NOMO2, TM9SF2, ADAM9, POGLUT3, PLCH1, NOTCH2, CNTNAP1, CD109, COL7A1, ERO1A, PRDX4, SCARA3, CD44, FKBP2, MINPP1, PC, TMED7, HSPA13, LAMB1, ERP44, ACACA, P3H2, CHPF2, TTC17, ADGRL1, HYOU1, ALMS1, COL1A1, TOR1AIP2, CLPTM1, COL3A1, GALNT1, P4HA2, SEL1L, TECR, HSP90AA1, TMX3, ERAP1, DNAJC3, SURF4, CLU, LGALS3BP, IGFBP7, LDHA, EXT2, PKM, CLCC1, TXNDC12, PBXIP1, SPINK6, ADAM10, PDIA3, ADAM15, PLOD3, CRTAP, FAM20B, BST2, EMC7, SLC7A5, LMF2, FSCN1, SUN1, PCSK9, LPL, ANTXR1, PIGS, EOGT, CLPTM1L, ERGIC1, LAMB3, FBLN5, FKBP14, SPTBN5, SMOC1, LMAN1, WNT5A, PON2, RPN1, MLEC, PLAUR, RPS3A, CRELD2, CTSC, CKAP4, ANXA2, YWHAQ, ENO1, ERLIN1, TIMP2, LMAN2L, UGGT2, TRAPPC10, ABHD12, PRDX1, P3H3, APP, P3H1, NUCB1, KRT9, CCN1, LAMC1, LAMB2, RPS27A, VIM, TMEM109, TGFBI, TMEM43, PLOD2, MAP3K5, ASPH, GPAA1, APLP2, GBA1, DNAJC10, UBA1, SDF4, PDIA4, NCEH1, AGRN, TOR1AIP1, P4HB, DNAJB11, NUCB2, FBLN1, MCCC1, EGFR, B2M, CALU, CALR, GNS, STT3A, HSPG2, HLA-A, CHID1, ACTN4, RCN2, PCYOX1, TFRC, PPIB, RCN1, MIA3, GAPDH

Column: 41467_2023_42861_MOESM8_ESM.xlsx-Prox-SILAC_D0-D7-D10-Unnamed_2
Caption: cells pulse-labeled with heavy isotope-encoded lysine and arginine for 2 h. A total of **4**  Supplementary Data 4
Genes (884): DYNC1H1, TOR1AIP2, SEMA3C, ACTG1, TUBB8, ITGB3, PRCP, FLNA, RUVBL1, SCARA3, SORD, DBH, TMEM259, HNRNPM, PTDSS2, PSMC2, EEF1A1, CORO1C, NSG1, NARS1, CHST12, MPZL1, PCMT1, MANF, ATF6B, SERPINH1, SCAP, GPC2, DNAJC16, DDX17, EMC10, PSMD7, POFUT2, GDF15, FKBP8, PPIA, OGFOD3, PGD, SDF4, SV2A, CD276, LDHB, TXNDC5, DKK3, ACO2, KRT1, VCP, YWHAZ, BASP1, TMEM33, NOMO1, RAN, FKBP9, PLOD1, IGF2R, PRR14L, CLTC, JSRP1, RPLP0, SEC11A, ADAM9, SRSF3, CRABP2, TMED4, LGMN, DKK2, RUSF1, IMMT, NELL1, RPN2, TENM4, PGM1, NTNG2, CDS2, DNAJA2, PCDHGC3, SRPRB, COL6A1, GAL3ST3, DDOST, CLPTM1L, SUCO, RPS19, FADS2, TMEM106B, SLC61A1, CRIM1, PKM, PTPN1, PLXNB2, RPS5, FDFT1, SUMF2, TMED9, CPT1A, SSR4, PLD3, TFRC, ERO1A, PSMD13, EEF1A2, CNPY3, SPTBN5, CALR, P4HA1, SFPQ, CD59, HSPD1, PLXNA2, CACHD1, EMC1, EOGT, YWHAE, NENF, CXCR4, ALK, GLB1, PTDSS1, FRAS1, HSD17B10, ILF3, CALM3, UNC5B, HSP90AB1, DBN1, EPRS1, HNRNPK, PRXL2A, IGF1R, GGH, RTN4, ITGA1, RAC1, EGFL7, TMEM132A, SLC67A1, ECE1, MEST, ATP1B1, GUSB, HNRNPA2B1, DDX3X, OS9, ENDOD1, MRC2, SEPTIN7, ERO1B, CALU, RAB7A, ALG9, TMEM41B, NELL2, CYB5A, GDI2, ALDOC, SEC62, LAMB1, CHID1, LEMD3, PTK7, RCN1, RAB5C, PLCH1, GANAB, CHPF, HNRNPR, PRKCSH, TGM2, SCPEP1, TMEM214, SGSH, SCAMP3, POMT1, ZMPSTE24, RPL17, TUBA1B, PC, TPI1, CPA4, ADAM17, TXNDC16, PSAP, ADD1, PLBD2, CCT8, CYP26B1, DNAJC3, RPL22, SOAT1, ANGPTL2, ROR1, RCC2, RPS27, TMEM109, H1-0, NEFM, ARPC1B, BAX, BACE1, PHB2, CKAP4, NCLN, ADAM22, SIGMAR1, PLA2G12A, MCFD2, MT-CO2, RBL2, SEZ6L, POMT2, SLC39A6, SPCS3, RAB10, ATRN, PCYOX1L, NUCB2, SELENOT, TMED10, ZDHHC4, PDIA3, PIGN, MIF, HSP90B1, ASAH1, SPTBN1, TRIM13, PRSS12, TTN, ALCAM, LYSMD3, TPP2, CNIH4, KCTD20, TXNDC15, ACOT7, FLOT2, CACNA2D1, ANXA5, ELAVL4, NOP56, CTSC, ALG8, LAMP1, RPL23A, ASIC4, ENO1, HSPA13, RPL11, ARSB, RAB14, ITFG1, CLGN, ALMS1, ATP6AP2, ATP5F1A, NCAM2, ASPH, CAND1, AHCY, EFTUD2, SNRNP40, CERS6, LMAN2, ATP1A1, GLA, PRDX1, SGPL1, ALDH9A1, YWHAG, TXNDC12, DHX9, MEGF8, RPS27A, YWHAQ, SLC45A2, RACK1, HMOX2, TXN, HMGB2, BCAP29, GNB1, CNPY2, TFPI2, YWHAB, CRTAC1, CCAR2, CAP1, DPP7, CDC50A, COL6A2, OLFM2, LRP1, TOMM70, INSR, MDH2, SELENON, VSTM2L, FRMD5, EIF2AK3, PBXIP1, SYP, SCARF2, ALDOA, EGFR, CNTNAP1, CCT4, NPC1, DNAJB12, NAXE, EML4, PLPPR4, RNF170, LRPAP1, LAMA5, ADAM15, PLXNA3, FZD2, IGFBP5, CYC1, LDHA, APMAP, PPP1CB, NFASC, CHST14, VGF, PEBP1, ALDH3A2, SERINC1, VDAC1, CD8B, DPY19L4, HSPA6, CHRNA3, PPP2CA, SEL1L, POMGNT2, DHX15, PLTP, FKBP14, H1-5, ALDH2, ANTXR1, LAMP5, RPS12, SORCS1, RCN2, POGLUT1, EFEMP2, CERS2, RET, SRSF2, BCAP31, ACTR2, RPS6, MESD, ADAMTS9, IGSF8, FHL1, SLC25A5, SFXN3, ATP1A3, AARS1, MMP2, AGPAT1, PTGES3, NPEPPS, SERPINI1, ADPGK, SCG3, GSTP1, MBOAT2, GART, HSP90AA1, SLC39A7, RPL10, NEFH, MLEC, RARS1, BTD, TOR1AIP1, ASNS, MBTPS1, PIGG, ACTR1A, TIMP2, ST13, SPCS2, TTC13, PGRMC1, PGAP1, SELENOM, GNAI3, TUBB6, GRIA3, IDH2, CTHRC1, EMC7, SCG2, CXADR, HSPA9, H1-2, IKBIP, ATP6V1B2, MAP3K5, EEF1G, SDC2, NME1, MYDGF, SIL1, ADAM10, GXYLT1, PLAT, PRKDC, NME2, DNAJB14, FOXRED2, MARCKS, IDH1, GNB2, IL17RD, UGGT1, GDI1, CLPTM1, ADGRL2, PFKM, TMED7, UGT8, IPO5, GGT7, CS, SGCB, RFTN1, TCP1, SRRM2, HNRNPC, L1CAM, MCCC2, TUBB2A, NUCLEOLIN, CNTNAP2, STIP1, GLG1, FBN1, RBM39, TOR1B, METTL9, LMNB1, ATP5MF, DPAGT1, LMBR1, CHPF2, TMX3, BRI3BP, EMILIN1, GNAS, YBX1, STT3A, TOR3A, NIPSNAP1, PPIB, CAPNS1, MAP1B, PDIA6, LOXL3, SEMA5A, PRDX2, ACTN1, SULF2, SRSF1, TUBB3, BSCL2, POFUT1, B3GLCT, MCCC1, H3C15, UBA52, TRIM28, DPY19L3, LRRC8A, RHOA, EIF4A1, RHBDD1, TMEM245, DPYSL5, ITGB1, HNRNPD, ANXA6, TUFM, FKBP10, HADHA, DNAJB9, NSG2, SUMF1, HNRNPL, TRA2B, LPCAT3, LMAN1, PPP2R1A, LTBP3, VAT1, PKD2, UTS2, NDUFB10, KHSRP, SSR1, TECR, CTSA, COLGALT2, TMTC3, DPYSL4, CADM1, DPYSL2, KLHL38, PCDH17, GPI, ERP29, PVR, PON2, HSPA5, DARS1, GAPDH, RPL3, HEXB, TMED2, SPTAN1, PSMC1, PIGS, GGCX, CTSB, BMP8A, UBA1, HSPA4, DGAT1, SLC25A13, CCT3, RPS4X, TWSG1, SELENOF, PCOLCE, KTN1, EPDR1, NOTCH2, C7, SRRM1, PSMB5, CYB5B, CKMT1A, MIA3, TMED5, XPO1, MCM3, THY1, GRIA4, INA, MYH9, RPS8, CLCC1, CCDC134, TUBA1A, FRRS1L, NUCB1, TMTC4, USP5, PAICS, EPHB2, CRELD2, HNRNPU, WFS1, CPXM1, DDX5, JAGN1, RTN1, LMF2, THSD7A, P4HB, SELENOI, RPS3A, ATP6AP1, RPL18, SURF4, ABHD12, VMP1, CDH2, COL3A1, CEND1, CTNNB1, SRP14, GSTM3, MDK, ERLIN2, ANXA2, HK1, ACTR3, GNS, ADO, ITGA3, LAMA1, XXYLT1, ERP44, MDH1, THBS3, PCNA, COLGALT1, DNAJB11, F10, DDX39B, NCAM1, FKBP2, RPL4, TOR1A, CHGA, FSTL1, FER, CDIPT, ITGB5, PTX3, EIF3L, ERMP1, CCT7, MBTPS2, RPS11, CTSD, SLC35B2, RPS3, XRCC5, CCT5, PSMD6, PRPF6, NRCAM, RAB1A, MCM2, ATP13A1, TRAPPC10, STIM2, ERLEC1, PRDX4, SEZ6L2, LNPK, HYOU1, SEC61B, PCYOX1, TTC17, EXT2, HNRNPA1, DCAKD, FLNB, ACTB, TMEM43, MTHFD1, PSMD2, P3H4, ADAMTS19, NUP210, NUMA1, PIGK, IGLON5, JMJD8, PLPPR3, HSPA8, SPTLC1, MINPP1, GAA, RBP1, EDEM3, GNAO1, HNRNPA3, LRRC4B, CTSL, AGA, PLXNA4, LOXL2, ERAP1, RUVBL2, CYP51A1, ATF6, RBMX, CUTA, GPX7, VDAC2, RPS2, CCT2, CYP26A1, RPN1, PCDHA6, RPL36AL, ACTA1, FAM20B, ATP6V0A1, CRELD1, CCDC47, CPE, SYNE2, PSMD1, PFN1, ITGA2, PRDX6, LMAN2L, NEO1, POGLUT3, DCTN2, NCSTN, LAMC1, CGREF1, ATP6V0D1, VDAC3, POFUT4, PIGX, DPP6, CAPZB, TGOLN2, CNTN1, RPL27A, MATN2, PDIA5, RPL15, CRMP1, FKBP7, COPS3, PCBP2, PRMT1, COBL, CANX, PRAF2, AEBP1, PTRH2, NOMO2, RPL5, FBLN1, ERLIN1, TUBB, PLOD3, RPL7, HLA-A, SPPL2A, B4GAT1, COLEC11, TMEFF1, PIGT, ZNF469, PGAM1, GBA1, SEMA4C, PCDHB3, TUSC3, ERGIC1, ARSA, MOGS, MYH10, PARP1, PSME2, NEFL, GRN, UQCRC1, SDF2, TTYH3, RCN3, PABPC4, PXDN, LAMP2, RPL30, PGLS, RPL7A, ANO6, ATP6V1A, TMX1, RPL6, ERGIC3, ITM2C, DPY19L1, DCD, LRRC59, HNRNPH1, SCARB2, ISLR2, H2AC14, SLIT1, STT3B, CKB, HLA-C, MMGT1, MFAP2, CRTAP, GDAP1, P3H1, CD44, PGK1, H4C1, IGFBP2, HEXA, SEC61A1, ARHGDIA, UCHL1, SARAF, P4HA2, CYB5D2, FSCN1, NACC1, ACACA, SEZ6, TKT, CPD, CFL1, KPNB1, GPAA1, GOLIM4, TM9SF3, OLFM1, AGRN, CELSR3, CNTFR, HSPH1, H6PD, POGLUT2, GAS6, TOR2A, DERL1, H2BC13, MAGT1, CNPY4, HACD3, FASN, ITGA4, SYNCRIP, CHRNB2, PDHA1, PSMC5, BDNF, PCDHB10, PCBP1, CACNA2D2, POMK, DCTN1, SUN2, DNAJC10, PIGO, DDR2, SND1, CCN1, SUN1, QSOX2, STRA6, PLXNA1, CD46, SLC33A1, EEF2, RPL19, FKBP4, NPM1, P3H3, LGALS3BP, ISOC1, TMEM131, TM9SF2, DNAJC11, PCCA, HNRNPUL2, TMED3, APP, APEX1, CD81, RPL8, PPA1, ADAR, KIF5B, DHCR7, ITGAV, APLP2, NDC1, NRXN1, RNH1, SEC63, CD99L2, PHB1, BLTP3A, B2M, UQCRC2, ATP5F1B, PDIA4, SEPTIN2, GNPDA1, IGFBPL1, LLGL2, SPARC, ATP2A2

Column: 41467_2023_42861_MOESM8_ESM.xlsx-D0-D7_overlap-Unnamed_2
Caption: cells pulse-labeled with heavy isotope-encoded lysine and arginine for 2 h. A total of **4**  Supplementary Data 4
Genes (291): FKBP14, CTSA, P3H4, CKAP4, PRSS12, TMX3, FSCN1, CNTN1, GPC2, CRELD1, EIF2AK3, GDI1, HNRNPH1, CHPF2, DNAJB14, SLC39A6, RPL11, EDEM3, CXADR, HSP90AA1, ENO1, PLOD3, SLC39A7, LAMA5, DNAJC3, RPN1, P4HB, IGFBP2, HLA-C, PLXNB2, CRELD2, TXNDC5, ERLIN1, DHX9, ACACA, PPIB, PCYOX1, DPY19L1, DPYSL2, TMED4, MESD, TOR1AIP2, P4HA2, CHID1, CACNA2D2, GNS, STT3B, LMAN1, ADPGK, CLPTM1L, HEXB, GXYLT1, ADAM10, ATP5F1A, TOR3A, PXDN, H4C1, COLGALT1, HNRNPU, ERGIC1, HYOU1, CPT1A, MYDGF, VGF, BCAP31, LMF2, NCLN, PTK7, SURF4, HSPD1, TOR1A, POMK, BRI3BP, P4HA1, SUMF2, P3H3, B3GLCT, GANAB, TXNDC15, RCN2, TMEM43, EXT2, ARSB, HLA-A, GBA1, HSPA8, LGALS3BP, GPAA1, EMILIN1, LMAN2, NCAM1, ITGB1, RUSF1, STT3A, DDOST, TMED9, TMED10, GLG1, SOAT1, PC, GGH, ALG9, VCP, CNPY3, RBL2, NCSTN, GAPDH, CCT8, RPN2, CNTFR, PDIA3, EMC10, CNTNAP1, PRKCSH, HSPA5, HACD3, UGGT1, YWHAQ, ASPH, ERLEC1, RNF170, PCCA, DKK3, COL6A1, MAP3K5, APP, SEL1L, POGLUT3, HSP90AB1, APLP2, ATP6AP1, TIMP2, STRA6, DNAJB11, SCARF2, LTBP3, ERGIC3, GAA, CRTAP, POGLUT1, DNAJC10, ERP44, PPIA, GGT7, ERLIN2, RCN1, MANF, CLPTM1, PDIA4, FASN, NENF, PCOLCE, FKBP10, YWHAE, PLD3, ERO1B, ADGRL2, ABHD12, TMED7, PKM, TMEM41B, PDIA5, TOR1B, LDHA, SPCS3, ERO1A, NOMO1, CACNA2D1, UCHL1, KRT1, TM9SF2, CALR, FKBP2, MINPP1, CANX, SPARC, PIGK, ATP2A2, OS9, DNAJB12, RCN3, NUP210, MAGT1, COLEC11, P3H1, RET, PIGS, RAN, FKBP7, POFUT2, GLB1, ERP29, DNAJB9, SSR4, CTSD, CDC50A, CCDC47, RUVBL1, SELENOF, TTC13, RPS8, PRDX4, DBH, TTN, CCDC134, HSPA13, SDF4, MEGF8, OGFOD3, SERPINH1, TXNDC12, PIGG, B2M, TFRC, MLEC, PCMT1, PLOD1, CFL1, C7, SARAF, TTC17, MIA3, FOXRED2, PLCH1, ATP1B1, TOR1AIP1, SIL1, ZMPSTE24, PDIA6, KPNB1, ATP13A1, HSPA4, LMAN2L, EMC1, ALK, ITGAV, CD59, SELENOM, ADAM22, HEXA, TUBB, IGSF8, TMED3, LRPAP1, PSAP, MOGS, MCCC1, FDFT1, SCARB2, IKBIP, DPY19L4, HSP90B1, PGAP1, CDH2, DDR2, COL6A2, H2BC13, NUCB2, NRCAM, GSTP1, FSTL1, CLCC1, NUCB1, PBXIP1, SUCO, FKBP9, XXYLT1, L1CAM, LAMB1, CNPY2, SLC67A1, JAGN1, RPS27A, PRDX1, ADAM17, LAMC1, DNAJC16, CALU, CTSB, ERAP1, NOMO2, VDAC2, TUSC3, PIGT, SEC63, CLTC, SEC61A1, UBA1, COL3A1, PGK1, EEF2

Column: 41467_2023_42861_MOESM8_ESM.xlsx-D7-D10_overlap-Unnamed_2
Caption: cells pulse-labeled with heavy isotope-encoded lysine and arginine for 2 h. A total of **4**  Supplementary Data 4
Genes (209): GLB1, MAP3K5, TMED9, MINPP1, PLOD1, PGAP1, CRELD1, PHB1, TFRC, SEPTIN7, PBXIP1, POGLUT1, SEL1L, NCAM1, P3H1, PC, VGF, PDIA3, ERP29, HSP90AA1, OGFOD3, NUCB1, HSPA8, CRABP2, GAPDH, BCAP31, YWHAQ, MANF, SARAF, TMED3, HK1, RAC1, TXNDC15, FKBP10, SCARB2, RPN2, KRT1, SERPINH1, EMILIN1, CRELD2, IGSF8, LGALS3BP, HSPD1, SURF4, TOR1B, LMAN2, HEXB, UBA1, CADM1, ABHD12, LRPAP1, CNTFR, PLD3, PGK1, TUBB, NRCAM, CCT8, HSPA6, CPT1A, VCP, ERGIC1, ATP1B1, PIGT, HSPA5, NENF, PDIA6, P4HA2, DBH, PCYOX1, ACACA, P4HA1, FKBP7, TM9SF2, ANXA6, COLEC11, LDHA, ANXA2, OS9, RUVBL1, HSP90B1, HSPA4, SEC63, INA, CXADR, PPIA, ITGA1, HLA-A, DHX9, FDFT1, RCN2, GNS, SCG2, P4HB, MIA3, DNAJC10, NEFM, TUSC3, SEC61A1, NCAM2, UGGT1, KPNB1, GBA1, H4C1, JAGN1, HSPA13, PHB2, LMF2, PRKCSH, PLOD3, CLTC, BRI3BP, CLPTM1L, ASPH, CCDC47, HNRNPH1, PDIA4, CALR, CKAP4, DPYSL2, CCT7, FSCN1, DNAJB12, CD59, PRDX4, FKBP9, ATP5F1A, TXNDC12, DNAJB11, BASP1, HYOU1, CNPY3, PLCH1, RCN3, GPC2, CFL1, RPN1, NCLN, CACNA2D1, EMC1, SPTBN1, SLC67A1, MYDGF, ENO1, ERLIN2, TOR1AIP1, CRTAP, ADAM22, CANX, STT3B, RCN1, ADAM10, ALCAM, TMED7, CNTNAP1, C7, ERLEC1, CALU, ZMPSTE24, GSTP1, TXNDC5, PKM, PCCA, GDI1, TOR1A, STT3A, RPS8, TMEM43, CLPTM1, PSAP, CLCC1, GANAB, YWHAE, MLEC, TMED10, PPIB, HSP90AB1, PIGK, SPCS3, L1CAM, TOR3A, HNRNPU, CDH2, ERP44, RET, CACNA2D2, LMAN1, FASN, ERO1A, DDOST, MESD, MCCC1, EEF2, COLGALT1, TMX3, NUCB2, ATP2A2, APP, CTSB, CHID1, MOGS, HACD3, ITGB1, ADPGK, GNB1, IMMT, ATP1A3, PDIA5, SLC39A7, NUP210

Column: 41467_2023_42861_MOESM8_ESM.xlsx-D0-D7-D10_overlap-Unnamed_2
Caption: cells pulse-labeled with heavy isotope-encoded lysine and arginine for 2 h. A total of **4**  Supplementary Data 4
Genes (187): SEL1L, CCDC47, NRCAM, PKM, GANAB, NUCB1, TOR1A, HSP90AB1, FKBP10, ERGIC1, UGGT1, FKBP9, P4HA2, SERPINH1, SLC67A1, OS9, MCCC1, PRDX4, P3H1, P4HA1, PPIA, CNTNAP1, TMED10, C7, GLB1, RCN1, SURF4, PDIA3, KPNB1, PRKCSH, CRELD2, CNPY3, HSPA8, KRT1, DBH, NCAM1, PIGT, EMC1, ERP44, RUVBL1, IGSF8, PLOD3, BRI3BP, PLOD1, CNTFR, CLPTM1L, OGFOD3, DDOST, PDIA5, HSPA13, CHID1, YWHAQ, HEXB, TXNDC12, ERLEC1, VCP, GDI1, LMAN1, HSP90B1, GBA1, ADAM10, ITGB1, RPS8, TMED7, LDHA, VGF, HLA-A, ABHD12, PBXIP1, DNAJB11, CXADR, RCN2, YWHAE, CLTC, UBA1, NCLN, MESD, TMED3, TM9SF2, PGK1, TOR1AIP1, POGLUT1, HSPA4, HNRNPH1, ERO1A, HSPD1, ERLIN2, PC, DNAJC10, CPT1A, DNAJB12, PLCH1, FASN, CLPTM1, CALR, STT3B, RCN3, PLD3, TOR3A, TMEM43, GNS, MANF, APP, DHX9, TFRC, CKAP4, TOR1B, NUP210, DPYSL2, GPC2, GAPDH, LMAN2, TUBB, SEC61A1, ERP29, BCAP31, PIGK, SLC39A7, TMX3, MOGS, CACNA2D2, LGALS3BP, ATP2A2, TXNDC15, CLCC1, MIA3, SEC63, SARAF, ASPH, MLEC, CRTAP, ATP1B1, ATP5F1A, MYDGF, PDIA6, COLGALT1, CALU, EEF2, ENO1, RPN1, P4HB, FDFT1, PGAP1, CANX, H4C1, TXNDC5, RPN2, PSAP, LRPAP1, L1CAM, FKBP7, GSTP1, CFL1, ZMPSTE24, HACD3, PPIB, CRELD1, STT3A, PCCA, SCARB2, HNRNPU, HSP90AA1, HYOU1, CCT8, CACNA2D1, SPCS3, FSCN1, RET, NENF, TUSC3, PDIA4, CDH2, MAP3K5, HSPA5, ADAM22, ADPGK, EMILIN1, COLEC11, CTSB, MINPP1, TMED9, PCYOX1, ACACA, LMF2, NUCB2, CD59, JAGN1
